Paper: PMC11919462
Gene lists read by software from the paper's tables and supplementary files (Rummagene). Names were converted to human gene symbols, whatever the organism studied; row order is not kept.

Column: JIMD-48-0.nxml-TABLE_1-Gene
Genes (37): ABHD12, AGK, AGPAT2, ANO6, ATP11A, ATP11C, ATP8A2, BSCL2, CHKA, CHKB, CRLS1, CYP2U1, DDHD1, DDHD2, DGKE, FLVCR1, FLVCR2, GK, GPD1, LIPH, LPAR6, LPIN1, LPIN2, MBOAT7, MFSD2A, PCYT1A, PCYT2, PISD, PLA2G6, PNPLA6, PNPLA8, PTDSS1, SELENOI, SERAC1, SLC44A1, TAFAZZIN, TAMM41
